Paper: PMC8663782 (part 7 of 13)
Source: Rummagene, which extracts columns of genes from supplementary tables. Genes are given as human symbols even where the study used another organism, and not in the table's order.

Column: jciinsight-6-152288-s099.xlsx-neut_-_fluA_vs_healthy-Unnamed_5
Caption: Supplemental data set 3
Genes (938): PCNX1, LILRA6, COL18A1, BTG2, STAT6, RBM25, FOSL2, GALNT3, N4BP2L2, LCP1, ARHGAP18, DCP2, CLEC4D, MAN1A1, SPTBN1, VAV3, STAT3, RPLP1, OASL, UBE2S, RAB31, SPTLC2, RETREG1, GNG7, BTG1, F5, CDC42EP3, UBE2D1, ANXA2, TNFAIP3, SIGLEC5, C3AR1, HIF1A, ELAVL1, PEX16, IFIT1, CCDC71L, ITGA7, GAS7, RPS24, ACSL1, ENO1, PPP1CB, MPHOSPH8, GADD45A, E2F3, PIK3AP1, ACTB, FAM107B, EIF4G2, PLAGL1, PTPRC, TLR2, OGFRL1, MKNK1, PJA2, LAIR1, MPEG1, RPL7, UGCG, TCF25, CPD, AP3D1, FPR2, KLF10, KLK13, SMCHD1, CYTIP, ACSL3, HNRNPH2, DDX50, LLPH, HCAR2, GAB3, ZNF267, MAFB, CD58, SCAF4, RBBP6, GYG1, FKBP5, LMNB1, TMEM167A, FTL, SMC4, AGFG1, TNPO1, FLT1, OXA1L, HPGD, ICAM4, CTNNA1, CRAMP1, KIF1B, B3GNT2, SLC25A24, PSME1, EGR2, RPS6KA3, SMPDL3A, FLOT1, ETFA, CTSK, AMPD3, STK17B, CREM, EIF1B, CD82, NAIP, TUG1, CDK5RAP2, PIK3CG, PLP2, FRY, CD109, ANXA1, POU2F1, ANKRD22, CXCL8, LYPLA1, MMP9, RIF1, DGAT2, SERPINB8, GNS, SDHAF3, CSNK1G2, TMA7, AIM2, SIPA1L2, RSAD2, SLC3A2, RNF19B, ZNF66, STK10, GTPBP2, IL1R1, RCHY1, SNRNP70, TMEM123, PFKFB2, SNTB1, FGD4, RIOK3, NBPF19, GAPT, TNFAIP6, GADD45B, SLC36A1, HSPA1A, ASAP1, RNF146, OSCAR, SIGLEC14, GLA, ASPH, YOD1, PLAGL2, CCL3L3, CTNNB1, MYH9, IFIT5, CAMKK2, ANXA3, GPAT4, EIF4A1, LARP4B, PNPLA1, P2RY13, GOLGA1, EFR3A, PIK3CB, TMEM131L, SPRR2E, STXBP3, SERINC1, FBXO38, ABHD17C, IGSF6, CCDC125, ADORA2A, DOCK8, CXCL3, DUSP1, CHI3L1, EMILIN2, CNPY3, SESTD1, CD164, FOCAD, DYSF, TLR5, NCF1, ARRDC3, GNG2, PRELID1, H3-3A, SLC49A4, MARCHF8, UPP1, TGIF2-RAB5IF, CYSTM1, MAP7, TRERF1, CCL4L2, ATP2B4, MCEMP1, CSRNP1, C5AR1, PLIN2, NOAZFP, TCIRG1, FCMR, UBE2F, PAPSS1, TTLL3, PBXIP1, DPYD, KREMEN1, ARHGAP25, PPP1R3B, FRMD4B, SOS2, VNN1, CFD, TES, TPM3, MIDN, KCNMA1, LRG1, DDX18, SRRM2, TDRD9, DDX3X, RUNX1, AGTRAP, NOTCH2, GALNT2, PLXNC1, DENND1B, HNRNPU, S100A6, OAS1, LTB, JMJD1C, MCL1, CENPU, CARD6, IFNGR2, GEN1, AP3S1, XBP1, KYNU, EVI2B, RBMS1, KLF6, PHF12, WIPI1, MYO18A, ANTXR2, ALOX5, BTN3A2, ETS1, STK17A, SELENOT, DRC7, IL15, PA2G4, DPP8, C1orf122, PLAUR, RPGRIP1, ARPC1A, ASXL1, NLRC4, RERE, METTL9, PLIN5, JUNB, C9orf72, ZSWIM6, BASP1, GPAT3, CLIC4, VNN2, PHLDA3, PPP4R3A, CAP1, NR3C1, CSF3R, ZNF331, MAPK14, NAMPT, ZFP36L2, PDCD4, AKIRIN2, CXCR2, CYBA, CD177, HK3, KYAT3, MYL12B, FLNA, PYGL, ARB2A, RAB5IF, PNP, SERPINB9, PYHIN1, RABGEF1, TBC1D8, WDFY3, H2AZ1, KRT17, ALOX5AP, KIFC3, GSTO1, MT-ND1, BIN2, RAB1A, SPTSSA, CEMIP2, EIF4A3, CD53, SPRR3, SCAP, RAD23B, CTSL, RPS11, DRAM1, ISG20, HMOX1, TACC3, PIM1, IL17RA, CST7, EREG, NATD1, SRSF5, HLA-C, NOTCH1, GLIPR2, SGTB, TPST2, GPR82, TMEM192, GOLGA7, DDX60, PAG1, ABCF1, IPPK, PPP4R2, IL1R2, WSB1, CSGALNACT2, ID2, PITPNA, ORM1, PTMA, SWT1, DCAF15, NDUFB6, SMARCC1, PBX2, CAPG, RIN3, MTMR6, RAP2C, NDRG1, PLSCR1, SAMSN1, NCOA3, PLEKHG2, TYMP, LAMTOR4, PROK2, PHOSPHO1, IGFBP7, SELPLG, JAML, TNIP1, ARLN, SORT1, LIPN, TENT2, PLEKHO2, EVI2A, TREM1, RAB8B, MTPN, OLAH, EMB, FGL2, IFIT3, CR1, RPS2, DOCK4, DDX60L, PLEK, EIF1, TFRC, MED11, MOB1A, SPRED2, SET, LILRA5, ADCY3, PFKFB3, CD48, OXSR1, MS4A6A, RGS18, SPEN, LILRA1, CISH, BRD2, AMPD2, PSENEN, HS3ST3B1, FCGRT, FNIP1, SASH3, DDX21, RNF144B, TUBA1A, CNBP, VCL, MEF2A, ISG20L2, S100P, PACSIN2, LBR, HSP90B1, CCNY, CD163, TOR1AIP1, LTB4R, NABP1, GABPB1, EGR3, MORF4L2, NBN, ELF1, RHOU, TRIM22, NECTIN2, HVCN1, SPRR2A, TYROBP, DIS3, CKAP4, KLF2, IRAK3, BACH1, GCH1, MED29, TAPBP, CXCL5, CCNH, STAT5B, PLAC8, PTP4A1, IFI44, KIF5B, ZMIZ1, VOPP1, OAS2, PRXL2A, ATP6V0B, EPB41, TUBA1B, LCP2, CIRSR, PGD, MT-ND5, EZR, TNRC6B, MAP3K20, GLUL, GALNT4, H1-2, RASA2, GGCX, EGR1, SEC31A, CEP63, GALNT14, ARL6IP5, MYD88, IFI44L, FOXN2, S100A8, CD55, RASSF2, AGO2, MMADHC, EPSTI1, RAB27A, EMG1, YBX3, SLC24A4, TMC6, ZNF843, IER2, SLA, S100A11, TPM4, PTGS2, HEXIM1, UBC, ISG15, RBM39, LST1, RAB32, FFAR2, PET100, PLEC, ECE1, SMARCD3, ZDHHC20, C1GALT1, PKM, AMN1, GBP5, ZNF250, ARRB2, DSC2, DMXL2, NR4A2, CAPZA2, IL18RAP, FAU, EAF1, TMEM63A, FOSB, IFITM1, SLC35A2, SOCS3, IL3RA, IER3, GM2A, IGF1R, ARHGAP24, WBP11, METRNL, SLC45A4, ENAH, WASHC4, YPEL1, AP1AR, NCF2, CA2, BROX, IL1B, TNFSF14, TDP2, WAS, MANSC1, CHMP5, ADGRE3, LEMD3, LYZ, GNG5, EIF2AK2, PWWP2A, UBE2J1, POLB, FERMT3, BCAT1, NIN, TOPORS, FBXW2, PRKCD, ATG16L2, GSDMD, ATP11B, RIPOR2, MICAL2, KDM7A, TNFRSF10C, MTRR, RPL41, SAT1, TXNIP, SMYD4, DOK3, STXBP5, PABPC1, TLR4, COL9A3, TNFRSF1B, KRT6A, ATF4, RTN4, MTF1, ATP6V1C1, CMTM6, LPIN2, TRIM37, ALCAM, GTF2I, DYNLT1, TSC22D3, ARGLU1, KRT13, SLC38A2, CARS2, PTEN, ANKLE2, DIAPH1, CALCOCO2, ZNF254, IBA57, ARPC5, MGAM2, YWHAZ, AKR1C1, SRSF7, ODR4, PTPN12, SYNE1, ACAA1, ALDH3B1, EHBP1L1, ASAH1, TMSB4X, TMCC3, BEST1, KLF3, CSNK1A1, CARD16, IRS2, ZFP36L1, ZNF281, RGS19, CPPED1, DDX5, NLRP3, GPR27, SIGLEC9, SRGN, FCGR2C, UBE2D3, SLCO4C1, RNF10, CWC25, ENC1, NR4A1, DDAH2, TUBGCP6, SNRK, MAP3K1, TGFBR1, YBX1, CHST2, IRF1, UQCR11, HCAR3, DUSP16, MT-CO2, GOLGB1, SMAP2, HNRNPD, PLIN3, MKKS, SH3BP5, SAP30, POLR3GL, INTS6, ACTN4, CAB39, OTUD1, TANK, IMPA2, INKA2, IRF5, HPSE, IPMK, AQP9, CLASRP, MYLIP, SULT1B1, SPATA13, VAPA, ITGB1, TAX1BP1, ITPK1, PDGFC, CLEC5A, BOD1L1, CRISPLD2, CNIH4, PSMB9, ADAP1, TNFRSF10D, SMC6, ZNF438, DGLUCY, UBE2H, S1PR1, MEPCE, ATP13A3, APLP2, FBXL13, MAFF, ADD3, PKN2, MARCKS, EPAS1, CCR3, ADGRE5, MAP3K2, CXCR1, CTSS, CYP1B1, CD44, NCOA4, FNDC3A, VWA5A, SLC39A8, FAM133B, MAP1LC3B, NECAB1, RPS6KA5, ZEB2, NCKAP1L, CX3CL1, BRI3BP, JARID2, OPLAH, ARID4B, DSE, UBL5, FGR, SIRPA, HBB, CD63, TMEM164, CAPZA1, SYNE2, SRPK1, BMS1, KLF9, JAK2, SEC14L1, HSPD1, CCL4, FUZ, LEPROT, TAGAP, TBC1D23, OAS3, MAP4K4, PLEKHG3, S100A9, TBL1X, HDAC4, SECTM1, RGS2, IFITM2, SEMA4A, MSL3, CSDE1, MNDA, TNFRSF10B, ABCA1, PSTPIP2, N4BP1, JUND, CLEC12B, IL10RA, HP1BP3, PNRC1, TP53BP1, PDE4D, FCRL1, SH3GLB1, RPS9, TMEM170B, C1orf162, PECAM1, CD59, TRPS1, ELAPOR1, RNASET2, KCNJ15, RPH3A, HSPA1B, MRPS15, KRT19, WWC3, LRRC70, ADAMTSL4, EIF4E3, SDCBP, RCSD1, HNRNPDL, IFITM3, FOS, AIF1, ACOT13, KLHL2, PGGHG, MYL12A, SFT2D1, MPZL1, MYCBP2, HES4, CATIP, CDKN2C, MT-ND4, SHISA5, FAM222B, GADD45G, TPP1, IL33R, ZNF774, CYTH4, RABGAP1L, ZFP36, NPC1, KDM3A, GRN, SERP1, POLR2C, PPIG, PLEKHF2, LRIF1, TNFAIP2, SIPA1L1, OAZ2, NARF, MT-CO3, CCNL1, LDLR, HNRNPA2B1, FCAR, DPEP2, CLK1, POC1B-GALNT4, ARRDC4, ZNF556, IFNGR1, GCA, FBXL5, NFXL1, GRB10, S100A12, HRH4, CCL3, RGL4, PCF11, MGAM, PPM1F, CHMP1B, NFAM1, CLEC7A, SLC26A11, TPR, TXN, ETS2, ZNF608, BCLAF1, DGKD, GAPDH, FNBP4, AZI2, FCER1G, QPCT, SLC43A2, CTSA, SEC62, MCTP2, RAB7A, SSH1, ACAP1, MXD1, PPP4R1, SERPINA1, RALBP1, GCLM, PLEKHG1, PPP1R15A, AKR1C3, BIRC2, GPR155, APOL2, ITGAM, CLEC12A, ARG1, OSBPL8, ABCG1, BNIP2, MT-CYB, TIMP1, LTA4H, DRC8, PTPN7, CMPK2, ALPL, ARID5B, IL18R1, MTHFD2, MS4A4A, TAGLN2, OSER1, CCR1, USP10, PRDM8, MYO10, ITGA8, SEL1L3, SLC44A2, LY6E, SRXN1, VIM, FHOD1, STOM, CCNA1, APOBEC3B, PGLS, POR, EXOSC4, FFAR4, HSPA6, B4GALT5, GATD1, XAF1, MAP2K6, PXK, SELL, TRANK1, SLC16A3, CMTM2, SNX3, ICAM3, ACTG1, HMGB2

Column: jciinsight-6-152288-s099.xlsx-neut_-_fluA_vs_healthy-Unnamed_10
Caption: Supplemental data set 3
Genes (35): USP20, NFATC3, TNFAIP6, ZNFX1, SAMD9L, ICAM4, DUSP1, TNFAIP3, LY6G5B, TNFSF10, STK10, IRF7, RHOA, TMEM123, SYNE2, IFIT1, CNOT6, ID2, ISG15, PDE4B, ABHD2, IFIT2, JUNB, DNAJB9, RSAD2, NCOA7, CRYBA1, TANK, PTPRC, MAP2K4, TRERF1, IFITM3, CCNY, BOD1L1, HCAR3

Column: jciinsight-6-152288-s099.xlsx-neut_-_fluA_vs_healthy-Unnamed_15
Caption: Supplemental data set 3
Genes (142): TAGLN2, CPPED1, ZFP36, RPS9, PLSCR1, SRSF7, PARVG, OAS2, SERPINB1, LTB4R, SLA, IFI44L, SECTM1, GAPT, TSPO, PTAFR, FTH1, GTF2I, PCDH9, MXD1, PNPLA8, HCAR3, HP1BP3, IMPA2, ZNF724, TNFAIP6, EVI2A, ERI1, AKT2, CUL3, CYLD, ALOX5AP, TXNIP, PHLPP2, THBD, ZFP36L1, OAS1, CDKN1A, IER2, CMTM2, SLC45A4, GNB2, PTPRC, SLC44A2, PSME1, MYL12A, DDAH2, C3AR1, ACTG1, TYROBP, CHD1, FOSB, SEC14L1, FKBP5, PRR5L, CLEC12A, DNTTIP2, EIF1, PGK1, RNASET2, RPS6KA5, LRG1, DNAJB6, NSMAF, TMSB4X, NCF2, NCF1, JUNB, SNX18, ID2, HLA-A, SPATS2L, HNRNPU, CSGALNACT2, UTRN, TALDO1, TNFRSF10C, GBP2, MAFF, MNDA, GMFG, FCGRT, TOP2B, TLE3, IFIT3, KDM4B, CKLF, AMPD2, DDX5, H3-3A, TNFAIP3, EVI2B, HCAR2, NIBAN1, KLF4, IFIT1, PSMB4, DDX21, SIGLEC1, IFITM1, AIF1, ELF1, XAF1, EHBP1L1, FCGR3B, IFI44, DUSP1, H3-3B, TMEM123, KSR1, STK17B, XRN2, GBP5, CYTH4, IL18R1, SUPT6H, FFAR2, NABP1, BOD1L1, ARRB2, ABCA1, ISG15, ZNF292, KREMEN1, IL18BP, PTPRJ, DNAJB9, IFIT5, LDHA, IL18RAP, YPEL5, CYBA, FCGR3A, SRSF1, PLXNC1, ABHD2, RALBP1, ARHGEF40, ICAM3, ZNF626, NFXL1, PITPNA

Column: jciinsight-6-152288-s099.xlsx-neut_-_fluA_vs_healthy-Unnamed_20
Caption: Supplemental data set 3
Genes (1756): TFRC, FMN1, NFKBIE, EVI2B, WDR37, CMTM6, SERF2, SAV1, ATP2B4, FAM217B, YBX1, SNAI3, CTSB, ARRB2, LILRA6, GRN, ATP11B, TMEM131L, PTP4A1, SH3GLB1, BTBD19, TET3, KIF21B, GPR155, PSMB9, GBE1, HRH2, EIF4A1, ZXDC, ZFAND2A, ZMAT5, RHOQ, CD177, KCTD21, ETF1, HMOX1, DNM2, TMC4, SLC30A4-AS1, RABGGTA, ZNF562, KMT2A, CXCL3, BROX, ACOX1, LRP10, ACVR1B, IFITM2, ADAM19, GDAP2, NAPA, UBE2W, PDIA3, SBNO2, FKBP15, SLC35B2, SNX27, MBOAT7, TPRG1L, NCOA3, ZNF724, TNFAIP6, TMEM120A, CXCR4, TAP1, HGSNAT, TSPAN17, ANKHD1-EIF4EBP3, ORM1, SPECC1L, RAB5C, PPARG, ADGRE5, MAP3K2, USP22, YPEL3, LMNB1, MT-CYB, FLI1, MINK1, PPFIA1, ACSL5, IL1R1, IER2, PACSIN2, TSPO, UQCRFS1, OPA3, XPC, VRK1, ARNT, COQ10B, HAL, RSRP1, GPX1, C11orf68, N4BP2, JUNB, TRAF6, CHMP2B, H6PD, DFFA, MGME1, FGFR1OP2, ASL, AGTRAP, FHL3, RILPL2, IL1R2, ATG16L1, LRRC70, ARL6IP5, STX4, ANKLE2, MT-ND4L, GADD45G, ACAP2, CAPN10, HNRNPD, TSG101, TNFAIP2, CCL3L3, USP24, CREG1, HSP90B1, MCOLN1, LTBR, ESCO1, PTAR1, COXFA4L3, UBTD2, RB1CC1, KYNU, AZI2, IRF1, SPTBN1, NFKBIZ, RALB, NFKB2, RERE, PAGR1, DCTN4, MAT2A, KLHL2, HMGB1, DUSP10, RYBP, FBXO34, VPS28, MAN1A2, SCN1B, CSDE1, NFE2L2, BKGD, DENND2A, NCKAP1L, ZNF785, NFKB1, NABP1, TRAPPC8, KCNAB2, TPP1, RAB21, MTMR4, SLC45A4, ATP6V1D, OLAH, SESN2, PLRG1, CFDP1, KCNE3, WASHC2A, TPR, ELOVL5, ILRUN, DIAPH1, ARRDC2, RNASEL, LAP3, PDE3B, UBAP1, IK, TOR1A, ARFIP1, GTF2H1, PHAF1, ZC3H12A, ZNF441, ADAM8, PIK3CB, MARK3, CHURC1, HSPA5, USP10, TPP2, HBP1, CST7, PCMT1, H4C8, TLNRD1, PUS7L, PHACTR1, PRKCZ, GK, EIF2S1, RAB3GAP2, FCER1G, ARL5B, SELENOT, DOCK5, OGA, PPTC7, BPGM, HDGF, HS3ST3B1, OSM, NAA50, FPR1, ALDOA, CHST12, POR, TNFRSF14, RNASET2, CHST7, VSIR, PAXIP1, ALYREF, CYP1B1, ELF2, CLASP1, RALGAPA2, ARB2A, VPS54, NBPF20, PARP14, DNAJB11, LY6E, KAT6A, DDX3Y, FCGR2C, ADNP, NQO2, NSUN7, PRKCB, ADPRM, KRT23, PSME2, FPR2, MACIR, DHRS7, KRT10, ISG15, ABHD16A, RAB11FIP1, ITPRIPL2, APOL6, MAP2K4, SIRT1, SRPRA, CA2, AP5B1, DUSP28, C14orf119, SEPHS2, SOS2, RUBCNL, LST1, RPL36, CWC15, PARP9, LPIN2, ARID4A, TIMP2, CDC42EP3, APOBR, MBNL1, AKIRIN2, LAMP2, EHBP1L1, AGGF1, TIA1, AZIN1, FFAR1, FTH1, UHRF2, HMGB2, MACF1, IRAK2, DDX20, VIM, KIAA0232, TNFAIP3, CYTH4, YARS1, FBXO30, KLF10, ACTN1, MSL3, AFF1, HERC2, YWHAZ, METTL9, PIK3R5, KLHDC8B, CCR1, PNRC1, SUCNR1, SDE2, RC3H1, STX11, SERINC3, DNASE1L1, IQSEC1, TXN, DDX5, LYN, MGLL, MAP2K1, B2M, ACAT2, PHC1, GPAA1, PLAU, CLEC4E, RPS6KA3, KHNYN, NDEL1, GALNT2, SRSF7, CYLD, ARG1, CCL18, GADD45A, THAP8, EIF1, RREB1, CTDP1, STAT2, CBFB, CANX, CYTIP, RNF145, TNFSF8, LYZ, SPTLC2, ACSL3, CD274, GIGYF2, ARRDC3, ATF7IP, NEK9, IL18BP, REC8, PIK3CG, STAT5B, LONP1, MAN1A1, ARHGDIA, LGALS8, PROK2, SLC26A6, DNAJC13, ZNF319, KATNIP, IVNS1ABP, APLP2, ERI1, CEBPB, PFDN5, KATNBL1, PDE4A, ZFAND5, UBR3, MT-CO1, RBBP5, SGSH, HELZ2, TNFSF14, PNPLA8, CYRIB, AGPAT3, TBC1D22A, GJB2, FRYL, OSBPL11, NBN, DNAJC5, RNF149, PRR14L, EXOC1, CYBB, TRAF3, NIN, IRAG1, SIGLEC9, CASP8, NBPF1, TAGLN2, WDR26, YIPF4, TMEM192, RAB20, ZBTB16, ARAP2, TET2, AQP9, ARPC5, BTBD7, NDE1, NUB1, EDEM3, PHF2, GYG1, VNN1, HCAR3, ADAM9, ARF1, NUP50, BNIP2, SP3, CRISPLD2, ATM, PEAK3, FLT1, SPIRE1, MYO1F, SQSTM1, TRAF3IP3, DIS3L, NFIL3, PDK1, BLOC1S6, CLEC5A, NECTIN2, CEP170, RPGR, TMUB2, CISH, RSBN1, ANO6, ZNF117, RALGAPA1, MAPK3, USP3, OSBPL9, MSRB2, ARL11, SORL1, NUCLEOLIN, MEGF9, SLBP, DNMT3A, SLC25A40, SEC16A, CXCL10, H2BC18, RPS2, HCAR2, TGFBR1, TOB1, MT-ATP6, UBE2Z, KDM6B, ZNF316, SLC48A1, ZNF708, C6orf120, PIM2, TMCC3, CTBP2, MAPK14, AHCTF1, GBP2, SLA, TLK1, CCRL2, PDCD6IP, E2F3, PDXK, CTSS, MANSC1, MFSD12, XIAP, CCNDBP1, IDS, TKTL1, SAMD8, HNRNPC, LNPEP, INSIG1, MARCKS, GMCL1, VASP, RAB3D, S100A4, SMG7, NDUFV2, GLUL, PIM3, SYNE1, TBXAS1, KLF9, NFKBIB, HMCN1, ZYX, CASP4, IFNGR1, TTPAL, TMEM43, UBR1, RLF, RIPOR1, SKIL, PPP1R3D, APOBEC3B, CLCN3, SECTM1, GBP4, CBL, NBEAL2, CNEP1R1, FLOT1, HEXIM1, CYP27A1, ZFP36, NIPBL, GBP7, SMG1, NOTCH2, ETV7, EFR3A, PRKAB1, SLC22A15, TMEM123, TMEM185B, CYB561D1, PPP1R3B, BCL2A1, RAMAC, KDELR3, KIF5B, MAPK6, TMT1B, CLN6, H3-5, NFAT5, GATAD2B, CNOT3, MRFAP1L1, GBP6, EIF4A3, ORAI3, ATP5PB, EPG5, IL18R1, TGIF2-RAB5IF, IFI16, VPS26A, IVD, KCTD12, JMJD1C, ANXA1, SSH2, TMED8, EFHD2, HNRNPDL, TANK, PSAP, TXNRD1, PLP2, NFKBID, HMGCS1, NR1H2, SEMA6B, GBA2, UBE2D3, STAT6, BNIP3L, DAAM2, CDK5RAP2, KDM3B, NFXL1, ARMC8, ARHGAP18, PTPRJ, DCAF7, KIF27, UBXN2B, STK38L, AGPAT2, GK5, VNN2, CDK14, HERPUD2, SLC22A4, ANKZF1, MAFF, POLR1C, CRIPT, OSCAR, OSTF1, DGKH, SHCBP1, MVP, PRDM2, LARP7, TMEM60, SZRD1, CR1, NPIPB4, RNASEK, TK2, PNPLA6, CKLF, AFDN, SH2D3A, KLF6, PIK3CA, CD48, CTSA, IGFLR1, MIDEAS, TLCD2, HELB, HPGD, CTSL, WDR13, ARHGAP19, MGST1, P4HA1, TGOLN2, DGKA, PADI4, RAC2, RPL10, FRY, INPP5B, STK17A, HAPSTR1, HM13, KMT5A, PDCD6, ARID4B, LMNA, USP32, SLC20A1, EP300, SRSF3, ARHGAP26, FMNL1, GAPT, CSRNP1, PUM1, SLC26A11, ATP6V1C1, MAP4K4, IFI44, NLRP3, S100A8, DBNL, PISD, ZMIZ1, ANXA11, IRF9, RBM5, SNX10, MAP3K1, FERMT3, ERRFI1, MTMR3, IFI44L, EPS8, FLNA, KLHL36, SERINC1, ABI1, CEBPD, TRIM25, IKZF1, SLC43A2, EMC3, GOLGA1, EZH1, ACADVL, ROCK1, ARID5B, H2AC6, OPTN, VAMP7, DR1, SERPINA1, PPP2R5A, NOD2, RFFL, SRF, TUG1, MAPKAP1, SNAPC4, GABARAP, EMD, TGIF2, MED13, HK2, EIF5, PFKFB2, MLLT10, SIPA1L1, PTGER4, ZNF230, CREM, CSGALNACT2, PIK3C2B, RNF130, BLOC1S4, SLC25A37, DDX39A, TOR1B, EEF1A1, COX6A1, KCNJ15, MIA2, ZNF106, ARPC3, ETV5, PAFAH1B2, UNC13D, PHIP, PABPN1, MED20, B4GALT5, STK4, SMAP2, MYL12A, SHKBP1, MDM2, CHST6, NFKBIA, SRXN1, PSMD7, RGS19, CASP5, AKTIP, ZNF267, INKA2, TUT4, SP1, ZC3H12C, PER1, ZFR, CTDSP1, GRAMD1C, SETX, MPZL3, BICD2, RIN3, BSG, SMCHD1, RCOR1, RNF10, SAP30, KDM5B, DNASE1, EID3, CATIP, NSUN4, MED19, MSN, DGKD, ABCA1, RASAL3, GNA11, SLC9D1, CHMP4B, IQGAP2, HYCC1, AKR1C3, CCDC69, PSMD1, CPD, CC2D1B, IFIT1, RPS9, TFAM, RALGDS, NLRC4, PLXDC2, NINJ1, KLF3, S100A9, DTX3L, EMB, AGAP3, EHD1, SAMSN1, COX4I1, ATG9A, ATAD1, PRRC2C, ABAT, LDHA, JDP2, XPO6, FADD, PTPN12, TDP2, HDAC1, SIRPB1, PIK3CD, PARP4, GPR82, PIKFYVE, MKNK1, COX7A2L, REL, HBA2, TMX4, TUBA4A, PTTG1IP, PGGHG, USPL1, PML, PXN, USO1, ACTG1, ANXA5, ARL5A, KDM3A, PTPRE, TRMT1L, GUK1, VCL, CXCR2, MAFB, JARID2, PPM1A, RAP1A, TAP2, ODC1, CALM2, TECPR2, SF3A3, CXCL2, IL3RA, STAT3, PLEKHM2, H2AC7, APOL3, ITGA5, YBX3, SET, DNAJA1, CD59, GRHPR, QPCT, RNF146, WHRN, TNFRSF8, GLA, UTY, ST6GALNAC3, DOT1L, SRP54, SERPING1, TMEM41B, PLEKHM1, TGM3, PXK, C3AR1, PRNP, TSC22D3, XRN1, LRRC4, RPL38, ACSL1, AP5Z1, MAP3K8, MEPCE, PATL1, HES1, FAM174A, WARS1, PHC2, INTS8, RAB7A, TBL1XR1, KIAA0040, JUND, SNX20, LCP2, ZDHHC18, ZMYND8, ZDHHC3, MRPL4, PPM1G, RHBDF2, TFIP11, CMTM3, SEL1L, ELF1, HNRNPF, CD300LF, ANKRD12, MAPRE1, TRIB1, ZBTB18, DNAAF10, VCP, PTGES3, TAOK1, TGFBR2, BBS1, RPS19, PDE4D, PCNX1, AKR1C1, CAP1, ABCF1, ADORA2A, CEBPE, BTG1, RAB5A, MGAM, MAP1S, ITGA7, ENO1, GBP5, RASSF3, PSMC2, THBD, SNRNP48, STK38, MAST3, HERPUD1, SEL1L3, CREB5, MRPS15, H3C4, RAB31, RPS6KB1, IL6ST, MLLT11, MXRA7, ATP2B1, IL1RN, RELB, ITGB1, SNX11, SETD5, WDR77, SNRK, OAS1, EIF2AK3, AMZ2, CHI3L1, SMC5, MS4A6A, ZNF155, NDRG1, GPAT3, RAB33B, MINDY2, TAGAP, TOM1, STAT1, ADPRHL1, CARD19, BTNL3, GTF2I, CCT5, PAPSS1, SPACA6, RBM23, RASSF5, POU2F1, UBR5, UBE2H, RAP2B, RPS12, SLC7A5, STK24, FHIP2A, N4BP1, PITRM1, CALCOCO2, BLCAP, DENND3, ANKDD1A, ZNF746, LYSMD3, H2BC21, LGALS9, SELPLG, CD1D, NR4A1, APOL2, CXCR1, RIPOR2, VEGFA, GZF1, SEMG1, NUDT16, FLVCR1, HEXA, CHURC1-FNTB, RRM2B, CAMKK2, SHMT1, TACC3, DDIT3, UBE2L6, TPST1, APOBEC3A, IFIT5, DTNBP1, CDKN2D, FBXO38, ISG20, GBP1, MIF, APPL2, KCNJ3, NSD1, ICAM1, CYB5R4, ZNF281, JUN, TRIM33, SDCBP, FBXL13, ZC3H13, PELI1, HHEX, DDX21, PHKB, PIP4P1, NBPF11, CETN2, GLB1, TLR4, UNC50, NBPF19, CSTB, INPP5D, RANBP9, ATP2C2, HLA-B, CEACAM4, PIM1, ANKRD37, RASSF2, HNRNPA2B1, TBC1D14, DICER1, PLAUR, TRAF1, LAPTM4A, B3GNT8, WASHC2C, MCL1, LSM10, IL10RB, ABRAXAS2, SLC66A2, GAA, ADCY3, CFL1, AGO4, DCAF8, ZNF33A, GTPBP2, OASL, STAG1, MTMR10, ACTR2, CHRNB1, PRMT2, CALML4, IRAK3, GPAT4, NAIP, BMP6, ABHD17C, ZDHHC20, DCAF12, HLA-DOB, DCP2, EMILIN2, STAM2, PTAFR, TM9SF4, NSF, BAZ1A, ANTXR2, WTAP, PLPPR2, TMEM268, PPP4R1, ILF3, MTMR6, RTN3, ATG3, ANPEP, NSD3, USP34, ZFP91, NCOA4, RBBP6, PABPC1, FCAR, LSM14B, NLRP12, CDC123, NSUN5, PAN3, TBC1D7, KLF13, DBF4, CHD7, PIK3IP1, MT-ND4, MPZL1, IRF7, MINDY3, GPBP1, MARK2, NCF2, GNB1, NBPF14, GNA13, DNAH17, CNST, DUSP1, S100A11, CDC42, S100P, LAIR1, ACTR3C, HSH2D, APAF1, SRSF2, C1orf162, TMIGD3, ASAH1, ACSS2, STK26, SFT2D1, SLTM, HEXB, AMPD2, MXD4, CD22, DDX17, CHPF2, ANKMY1, TGM1, TSC22D4, CLEC4D, NCOA2, TPD52L2, CCS, TREM1, RASA2, TYMP, PRDM8, STK10, TARDBP, CCNL1, ENTPD4, SLC11A1, DCPH1, BRAF, BST1, RAB9A, NATD1, GCH1, PLIN2, RESF1, CCND3, HTT, ELK3, CCL4L2, IRS2, RIPK2, TNRC6C, AIF1, H4C4, ZFAND3, PLSCR1, ARID3B, SLC43A3, HCAR1, AGAP4, DARS1, NMRK1, CCNT2, DGAT2, GIT2, TMED10, FCGR1A, FUS, SYK, HADHB, TPI1, GADD45B, CNBP, SLC35B3, MAN2A2, KCTD20, CD83, NUBP1, ARL8B, IFNGR2, SERPINB1, VAPA, TBK1, PABIR1, PPIF, DNAJC3, ZNF592, SLAMF7, PILRA, RNF135, PLEKHJ1, KIF1B, YWHAH, SRSF5, SLC40A1, NDUFS5, DSC2, PIK3AP1, GJB6, CDC42BPG, PFN1, VPS11, HIP1, GRB10, CASS4, RIPK3, TLR1, SPINK1, CD44, UBQLN1, DACT3, CDKN1A, FGR, BIRC6, WBP11, FRMD3, PIAS1, TOP1, UBN1, WIPI2, VPS37B, SHROOM2, UBLCP1, ASPH, TM9SF2, RNF19A, RAB8B, DEK, MEFV, GGA3, DHRS13, FFAR2, IL13RA1, CAPZB, PTGS2, PGD, UBE2J2, MYD88, SLC9A8, GOLPH3, MVD, MT-CO3, ZDHHC12, USP33, AGO2, AKNA, VAMP3, TNFRSF1A, PCBP1, SWAP70, STRN3, HBB, ADD3, GNAS, CASP1, MYO1B, CLEC12B, PI3, EVI2A, CHLSN, ARID1A, TXNDC12, UFC1, MBP, TFDP1, G0S2, XPO1, FAM184B, RAB11FIP2, NT5DC3, ID2, ADCY7, TACC1, PHLPP1, MMP25, ZBTB1, DYNLT1, EPS15, SOCS3, AMMECR1L, MNDA, MAPK1, TLR2, FHOD1, PICALM, HAUS4, RNF141, RPS16, ATP6V1G1, STX3, MAGT1, LRG1, RAB5IF, MID1IP1, SPAG9, MMADHC, PRKAR1A, WSB1, ETNK1, CIRSR, ADARB2, LGALS3, PDIA6, BCL3, S100A6, C11orf58, GPI, SREBF1, TRABD, CHIC2, STAT4, NFE2, IFITM1, SERPINE1, SOD2, IFITM10, TMPRSS11B, CD93, TXNDC9, MCEMP1, SLC19A1, RNASE6, UPP1, BCAT1, PRKCE, RRAGA, RGS14, PITPNA, MACROH2A1, TXNIP, IFIH1, MSL1, GATAD2A, FNDC3B, ZFP36L1, KARS1, AMDHD2, TAPT1, SMAD4, MOG, CORO1A, TAPBP, ICAM4, JAML, MOAP1, ALOX5AP, TBC1D15, CWC25, CARD8, CTSD, RFX5, DENND5A, SIGLEC5, TSLIG1, WNK1, SIK3, GLIPR2, C6orf89, STK17B, CAB39, RRP1, PTMA, TMX2, TOR1AIP1, SEC62, TOMM34, PLEK, BTG2, ZNF706, SPP1, UBR2, EPAS1, GPR65, TIFA, P4HB, ZFP36L2, CRLF3, VPS18, ZNF787, FOXN2, LEPROT, KDM5A, PJA2, SEC61A2, DHX40, TRPV2, LILRB3, HPSE, AKT2, ZNF217, FOSB, SGTA, OLR1, STX6, ISG20L2, H3-3B, CLC, CREBRF, SPTY2D1, BID, C6orf47, DUSP16, ZNF608, TPT1, SCARF1, ZNF654, ABCG1, BRWD1, ALDH9A1, PYGL, RGS18, YPEL5, HLA-DRB1, CACUL1, ZNF148, ADGRE2, TAF7, DDX43, NCF1, H3-3A, AGAP2, HMGN4, RRAGC, HSPA1A, MAPK13, SPG11, EEF1D, CCDC9, KMT2D, TP53I11, CDC42SE1, FIP1L1, C9orf72, LACTB, RHBDD2, TIAL1, ANXA3, VWA5A, DDAH2, UBALD2, SRGN, CYP4F3, SLC16A6, RAB14, TYK2, PRXL2B, LSP1, PSME1, KLHL6, CPPED1, PRDM4, DDIT4, SMARCC1, SPATA13, VPS8, NRBF2, BTN3A3, TUBGCP2, KIAA2013, ST3GAL2, DEF6, PLAC8, DNMBP, SLC25A13, BMP2K, SPHK1, AREG, TNFRSF10C, ECHDC3, PNRC2, ITIH5, ARID5A, CUL5, PSTPIP1, MOB3A, PCM1, FLII, TSPYL1, GPCPD1, SLPI, PSMB8, BCKDK, CKAP4, CD55, ATP6V1B2, ACOT13, PHF21A, NET1, DRG1, NKTR, NR1D1, ACTR3, MIMS1, SUSD6, CCL3, MT-ND5, KRABD5, LGALSL, HSPA1B, ACSL4, IRF2BP2, ETV6, DEDD2, SATB1, CHSY1, CALHM6, PPP1R15B, SYNE2, BCOR, SENP6, ERBIN, NDUFC2, FBXL5, VKORC1, CTBS, DNAJB9, EGR3, MAFG, EXTL3, DNTTIP2, IDH1, NSMAF, SLC71A2, CUL4B, KLF4, MOB3C, RNMT, AGFG1, TBC1D8, FRAT1, MAOA, CCL4, FRAT2, MLLT1, ACAP1, IL17RA, COTL1, ORMDL2, OSBPL6, VAV1, FBL, WASHC4, DESI2, HSDL2, IFITM3, CD14, TNIP1, FRMD4B, SEC24A, SNAPC1, TNKS2, BRAP, TRMT112, TRA2B, NT5C3A, GMFG, LRRC8B, EXOSC4, FCGR3B, TRIM69, GPX7, IL33R, ZNF554, CDKN1B, CARD6, PLEKHA2, B4GALT4, SEMA4A, TIAM2, ADRB2, SPAST, RELT, HARS2, LPCAT1, MOSPD2, HSPA4, DDX3X, TSEN34, P2RY14, LMAN2, MLLT6, ALOX5, ABHD5, FNDC3A, FES, MCTP2, PTPN22, F2RL1, UTRN, BCAP31, FOXO3, GIMAP4, UBE2B, VPS35, CEBPZOS, PLXNC1, PER3, GAB3, DNAJC8, THBS1, PRKDC, CCNG2, ZNF333, PGK1, LBR, NR4A2, DNAJA2, WDR82, LAT2, JMJD6, TLR6, ARRDC4, CELF2, PPP1R15A, IL1B, CAPG, CXCL1, CD163, BLTP3B, RALBP1, RTCA, CXCL8, ZNF292, HIVEP2, CAST, CKLF-CMTM1, ZEB2, H2BC5, MFF, GTF3C1, ORAI1, DENND4A, SEMA4B, PLK3, EFCAB14, NANS, PRR13, SLC30A1, AUP1, STXBP5, PGGT1B, ATP6V0E1, MARCHF7, LPCAT2, LIMK2, KIAA0513, TPST2, PLEC, MORF4L2, HMGCR, GNS, SLC35F6, TP53INP1, FAM193B, IL18RAP, PAPOLG, FKBP5, MKLN1, ZGRF1, NPEPPS, OAS2, AKAP10, PDZD8, TNFRSF9, PHF12, NAMPT, SAMD9L, AP3B2, SAT1, TMSB4X, DOK3, FOS, CNTROB, SEMA3E, ERO1A, RHOG, FAM120A, SYTL3, DDX42, PFKFB3, NCSTN, IDO1, SGK1, LCP1, VWA8, PREX1, BATF2, SSH1, ZSCAN16, TAX1BP1, CHD2, IGSF6, DUSP2, EEF1B2, KLF5, ZNF302, BHLHE40, GSN, MARF1, FGD3, LTB4R, TAX1BP3, PTEN, SLC15A3, SIPA1L2, ITGA1, PAK1, USF3, MCFD2, RAB6A, GOLGB1, ARHGAP30, ZDHHC7, GBA1, BCLAF1, SLC31A2, HCK, NLRP6, PPP1R18, TMEM170B, GPR27, CHD9, TMEM127, ITGAM
